Gene lists read by software from the paper's tables and supplementary files (Rummagene). Names were converted to human gene symbols, whatever the organism studied; row order is not kept.

Genes (55): ACP3 AMY1A APP AZGP1 B3GLCT CA6 CCL2 CDSN CILP COL2A1 COL6A3 CTSV DMKN DPT DSC1 DSC2 ECM1 EDIL3 ELANE EMILIN2 FAM171A2 FAS HAPLN3 HSP90B1 IGFBP2 ITGA5 KLK10 KLK7 LY6G6C MBTPS1 MFAP5 NENF NGFR NPTN NTM NTNG1 PDIA4 PIP PLAUR POSTN PSAP RNASE7 SCGB1D2 SCPEP1 SELENOM SELENOP SERPINA9 SERPINE2 SMOC1 SPPL2A SSR1 TCN2 TMEM119 TNC TTR
Column: fphys-16-1549316.nxml-TABLE_2-Gene_symbol

Genes (170): A2M ACLY ACTA1 ACTA2 ACTB ACTBL2 ACTN1 ACTN2 ACTN4 AHNAK ALB ALDOA ANPEP ANXA2 ANXA6 ATP5F1B C3 CALR CALU CKAP4 CKM CLTC COL12A1 COL1A1 COL1A2 COL3A1 COL5A1 COL6A1 COL6A2 COL6A3 CTSB DDB1 DES DSP DST DYNC1H1 EEF2 ENO1 ENO2 ENO3 FASN FBN1 FLNA FLNB FLNC FN1 FSTL1 GAPDH GPI GSN HNRNPM HSP90AA1 HSP90AB1 HSP90B1 HSPA4 HSPA5 HSPA8 HSPA9 HSPG2 IQGAP1 KLHL41 KRT1 KRT10 KRT14 KRT16 KRT17 KRT2 KRT5 KRT6A KRT6B KRT6C KRT9 LAMA2 LAMA4 LAMB1 LAMC1 LAP3 LDHA LDHB LGALS3BP LMNA LRP1 LRPPRC LUM MACF1 MAP1B MDH1 MDH2 MMP2 MSN MYH1 MYH10 MYH13 MYH2 MYH3 MYH4 MYH6 MYH7 MYH8 MYH9 MYOF NCAM1 NEB NES NME1 NME2 NPEPPS P4HB PAPPA PARK7 PDIA3 PDIA4 PEBP1 PFN1 PGAM1 PGK1 PKM PLEC PLOD1 PLOD2 POSTN POTEF POTEI POTEJ PPIA PPIB PRDX1 PRDX6 PRKDC PTGDS PTX3 QSOX1 RPS27A RRBP1 RTN4 SEMA7A SERPINC1 SERPINE1 SERPINF1 SERPINH1 SPARC SPTAN1 SPTBN1 TGFBI THBS1 TIMP1 TKT TLN1 TPI1 TPM1 TPM2 TPM3 TPM4 TTN TUBA1C TUBA4A TUBB TUBB2A TUBB2B TUBB3 TUBB4A TUBB4B TUBB6 VCL VCP VIM WDR1 YWHAB YWHAE YWHAZ
Column: Table2.xlsx-PSM_ranking-Unnamed_1

Genes (195): ACLY ACO2 ACTA1 ACTA2 ACTB ACTBL2 ACTC1 ACTN1 ACTN2 ACTN3 ACTN4 ADSS1 AEBP1 ALDOA ANXA2 ANXA6 AP2A1 AP2A2 AP2B1 APP ATIC ATP2A1 ATP2A2 ATP5F1A ATP5F1B BGN BIN1 C1QTNF3 CAP2 CCDC80 CDH15 CFL2 CILP CKB CKM CLTC COL12A1 COL1A1 COL1A2 COL3A1 COL5A1 COL5A2 COL6A1 COPB1 COPB2 CP CRYAB CS CSPG4 CST3 CTSB CTSD DAG1 DDB1 DES DST DYNC1H1 ECM1 EEF1A1 EEF1A2 EEF2 EHBP1L1 EIF3A EIF4A1 ENO1 ENO2 ENO3 EPRS1 EZR FASN FBLN2 FBN1 FLNA FLNB FLNC FN1 FSTL1 GAPDH GCN1 GPC1 GPI GSN HK1 HNRNPA2B1 HSP90AA1 HSP90AB1 HSP90B1 HSPA2 HSPA4 HSPA5 HSPA8 HSPA9 HSPB1 HSPG2 HUWE1 IARS1 IPO5 IQGAP1 KIF5B KLHL41 KTN1 LDHA LGALS1 LGALS3 LMNA LRP1 MACF1 MAP1B MAP4 MB MDH2 MMP2 MSLN MSN MYH1 MYH10 MYH3 MYH4 MYH6 MYH7 MYH8 MYH9 MYL1 MYL11 MYL4 MYOF MYOM1 NACA NCAM1 NES NID1 NID2 OBSCN OGN PCOLCE PDIA3 PFKM PGD PKM PLEC PLOD1 POSTN PPIA PSAP PSMC2 PSMC6 PSMD1 PSMD13 PSMD2 PXDN PYGM QSOX1 RPL10A RPL5 RPS27A RPS4X RPSA RYR1 SERPINF1 SF3B3 SND1 SPARC SPTAN1 SPTBN1 TIMP2 TLN1 TNC TNNI1 TPM1 TPM2 TRIM72 TTN TUBA1A TUBA1C TUBA4A TUBB TUBB2A TUBB2B TUBB3 TUBB4A TUBB4B TUBB6 UBA1 UBA52 UBR4 VCL VCP VIM XIRP1 XPO1 YWHAB YWHAE YWHAG YWHAH YWHAZ
Column: Table2.xlsx-PSM_ranking-Unnamed_7

Genes (266): A2M ACLY ACO2 ACTA1 ACTA2 ACTB ACTBL2 ACTC1 ACTN1 ACTN2 ACTN3 ACTN4 ADSS1 AEBP1 AHNAK ALB ALDOA ANPEP ANXA2 ANXA6 AP2A1 AP2A2 AP2B1 APP ATIC ATP2A1 ATP2A2 ATP5F1A ATP5F1B BGN BIN1 C1QTNF3 C3 CALR CALU CAP2 CCDC80 CDH15 CFL2 CILP CKAP4 CKB CKM CLTC COL12A1 COL1A1 COL1A2 COL3A1 COL5A1 COL5A2 COL6A1 COL6A2 COL6A3 COPB1 COPB2 CP CRYAB CS CSPG4 CST3 CTSB CTSD DAG1 DDB1 DES DSP DST DYNC1H1 ECM1 EEF1A1 EEF1A2 EEF2 EHBP1L1 EIF3A EIF4A1 ENO1 ENO2 ENO3 EPRS1 EZR FASN FBLN2 FBN1 FLNA FLNB FLNC FN1 FSTL1 GAPDH GCN1 GPC1 GPI GSN HK1 HNRNPA2B1 HNRNPM HSP90AA1 HSP90AB1 HSP90B1 HSPA2 HSPA4 HSPA5 HSPA8 HSPA9 HSPB1 HSPG2 HUWE1 IARS1 IPO5 IQGAP1 KIF5B KLHL41 KRT1 KRT10 KRT14 KRT16 KRT17 KRT2 KRT5 KRT6A KRT6B KRT6C KRT9 KTN1 LAMA2 LAMA4 LAMB1 LAMC1 LAP3 LDHA LDHB LGALS1 LGALS3 LGALS3BP LMNA LRP1 LRPPRC LUM MACF1 MAP1B MAP4 MB MDH1 MDH2 MMP2 MSLN MSN MYH1 MYH10 MYH13 MYH2 MYH3 MYH4 MYH6 MYH7 MYH8 MYH9 MYL1 MYL11 MYL4 MYOF MYOM1 NACA NCAM1 NEB NES NID1 NID2 NME1 NME2 NPEPPS OBSCN OGN P4HB PAPPA PARK7 PCOLCE PDIA3 PDIA4 PEBP1 PFKM PFN1 PGAM1 PGD PGK1 PKM PLEC PLOD1 PLOD2 POSTN POTEF POTEI POTEJ PPIA PPIB PRDX1 PRDX6 PRKDC PSAP PSMC2 PSMC6 PSMD1 PSMD13 PSMD2 PTGDS PTX3 PXDN PYGM QSOX1 RPL10A RPL5 RPS27A RPS4X RPSA RRBP1 RTN4 RYR1 SEMA7A SERPINC1 SERPINE1 SERPINF1 SERPINH1 SF3B3 SND1 SPARC SPTAN1 SPTBN1 TGFBI THBS1 TIMP1 TIMP2 TKT TLN1 TNC TNNI1 TPI1 TPM1 TPM2 TPM3 TPM4 TRIM72 TTN TUBA1A TUBA1C TUBA4A TUBB TUBB2A TUBB2B TUBB3 TUBB4A TUBB4B TUBB6 UBA1 UBA52 UBR4 VCL VCP VIM WDR1 XIRP1 XPO1 YWHAB YWHAE YWHAG YWHAH YWHAZ
Column: Table2.xlsx-PSM_ranking-Human_mouse_symbol

Genes (81): ACTA1 ACTA2 ACTB ACTBL2 ACTN1 ACTN2 ACTN4 AHNAK ALDOA ANXA2 ANXA6 ATP5F1B CKAP4 CLTC COL1A1 COL6A3 DES DST DYNC1H1 EEF2 FASN FLNA FLNB FLNC FN1 GAPDH HNRNPM HSP90AA1 HSP90AB1 HSP90B1 HSPA5 HSPA8 HSPA9 HSPG2 IQGAP1 LMNA LRP1 LRPPRC MACF1 MAP1B MYH1 MYH10 MYH13 MYH2 MYH3 MYH4 MYH6 MYH7 MYH8 MYH9 MYOF NEB NES P4HB PDIA3 PDIA4 PKM PLEC POTEF POTEI POTEJ PRKDC RRBP1 RTN4 SERPINH1 SPTAN1 SPTBN1 TLN1 TTN TUBA1C TUBA4A TUBB TUBB2A TUBB2B TUBB3 TUBB4A TUBB4B TUBB6 VCL VCP VIM
Column: Table2.xlsx-Ranking_raw_data-Unnamed_1

Genes (89): ACO2 ACTA1 ACTB ACTBL2 ACTC1 ACTN1 ACTN2 ACTN3 ACTN4 ALDOA ANXA2 ANXA6 ATP2A1 ATP2A2 ATP5F1A ATP5F1B CKB CLTC DES DST DYNC1H1 EEF1A1 EEF2 EIF3A ENO1 ENO3 EPRS1 FASN FBN1 FLNA FLNB FLNC FN1 GAPDH GCN1 HSP90AA1 HSP90AB1 HSP90B1 HSPA5 HSPA8 HSPA9 HSPG2 IQGAP1 KIF5B LGALS1 LMNA LRP1 MACF1 MAP1B MAP4 MDH2 MSN MYH1 MYH10 MYH3 MYH4 MYH7 MYH8 MYH9 MYOF NACA NES OBSCN PKM PLEC PPIA RYR1 SND1 SPTAN1 SPTBN1 TLN1 TRIM72 TTN TUBA1A TUBA1C TUBA4A TUBB TUBB2A TUBB2B TUBB3 TUBB4A TUBB4B TUBB6 UBA1 VCL VCP VIM XIRP1 YWHAE
Column: Table2.xlsx-Ranking_raw_data-Unnamed_7

Genes (85): A2M ACTA1 ACTA2 ACTB ACTN1 ACTN2 ACTN4 ALDOA CALR CKM CLTC COL1A1 COL1A2 COL3A1 COL6A1 COL6A2 COL6A3 DDB1 DES DSP EEF2 ENO1 ENO2 ENO3 FLNA FLNC FN1 GAPDH GPI HSPA4 HSPA5 HSPA8 HSPG2 KRT1 KRT10 KRT14 KRT16 KRT17 KRT2 KRT5 KRT6A KRT6B KRT6C KRT9 LAMA4 LAMB1 LAMC1 LDHA LDHB LMNA MACF1 MMP2 MSN MYH1 MYH2 MYH3 MYH6 MYH7 MYH8 MYH9 NES NPEPPS P4HB PDIA3 PFN1 PGAM1 PGK1 PKM PLEC PPIA PPIB SERPINE1 SPARC SPTAN1 SPTBN1 THBS1 TIMP1 TKT TPI1 TTN VCL VCP VIM YWHAE YWHAZ
Column: Table2.xlsx-Ranking_raw_data-Unnamed_12

Genes (93): ACTA1 ACTA2 ACTB ACTBL2 ACTN1 ACTN2 ACTN3 ACTN4 ADSS1 AEBP1 ALDOA BGN BIN1 CKB CKM CLTC COL1A1 COL1A2 COL3A1 CRYAB CST3 DDB1 DES DST DYNC1H1 EEF1A1 EEF1A2 EEF2 EHBP1L1 ENO1 ENO2 ENO3 EPRS1 EZR FASN FLNA FLNB FLNC FN1 GAPDH GCN1 GPC1 GPI GSN HK1 HNRNPA2B1 HSP90AA1 HSP90AB1 HSPA2 HSPA4 HSPA8 HSPG2 IARS1 KIF5B KLHL41 KTN1 LDHA LGALS1 LGALS3 MACF1 MAP1B MB MDH2 MMP2 MSN MYH1 MYH10 MYH3 MYH4 MYH6 MYH7 MYH8 MYH9 MYL11 MYOM1 NACA NES PFKM PKM PLEC POSTN PSMD1 PSMD2 PYGM RPL5 SPTAN1 SPTBN1 TPM1 TPM2 TTN YWHAE YWHAG YWHAZ
Column: Table2.xlsx-Ranking_raw_data-Unnamed_18

Genes (83): A2M ACLY ALB ANPEP C3 CALR CALU COL12A1 COL1A1 COL1A2 COL3A1 COL5A1 COL6A1 COL6A2 COL6A3 CTSB DES ENO1 ENO3 FBN1 FN1 FSTL1 GAPDH GSN HSP90B1 HSPA5 HSPG2 KLHL41 KRT17 LAMA2 LAMA4 LAMB1 LAMC1 LAP3 LDHA LDHB LGALS3BP LUM MACF1 MDH1 MDH2 MMP2 NCAM1 NME1 NME2 NPEPPS P4HB PAPPA PARK7 PDIA3 PEBP1 PFN1 PGAM1 PLEC PLOD1 PLOD2 POSTN PPIA PPIB PRDX1 PRDX6 PTGDS PTX3 QSOX1 RPS27A SEMA7A SERPINC1 SERPINE1 SERPINF1 SPARC TGFBI THBS1 TIMP1 TPI1 TPM1 TPM2 TPM3 TPM4 TTN WDR1 YWHAB YWHAE YWHAZ
Column: Table2.xlsx-Ranking_raw_data-Unnamed_23

Genes (94): ACLY AEBP1 AP2A1 AP2A2 AP2B1 APP ATIC BGN C1QTNF3 CAP2 CCDC80 CDH15 CFL2 CILP COL12A1 COL1A1 COL1A2 COL3A1 COL5A1 COL5A2 COL6A1 COPB1 COPB2 CP CRYAB CS CSPG4 CST3 CTSB CTSD DAG1 DES DST DYNC1H1 ECM1 EIF4A1 ENO1 ENO3 FBLN2 FBN1 FN1 FSTL1 GPC1 GSN HSPA5 HSPB1 HSPG2 HUWE1 IPO5 LGALS3 MACF1 MB MMP2 MSLN MYL1 MYL4 NCAM1 NID1 NID2 OBSCN OGN PCOLCE PDIA3 PGD PLEC PLOD1 POSTN PSAP PSMC2 PSMC6 PSMD13 PXDN QSOX1 RPL10A RPS27A RPS4X RPSA RYR1 SERPINF1 SF3B3 SPARC TIMP2 TNC TNNI1 TPM1 TTN UBA52 UBR4 VIM XPO1 YWHAB YWHAE YWHAH YWHAZ
Column: Table2.xlsx-Ranking_raw_data-Unnamed_29

Genes (191): ACP3 ADH7 AIF1L AKR1B10 ALDH1A2 AMY1A APP ARG1 ARMC10 ATP11B ATP6V1E1 AZGP1 B3GLCT BABAM1 BANF1 CA3 CA6 CARHSP1 CAVIN4 CCDC141 CCL2 CD82 CDSN CILP CLDN11 CLIC3 CNRIP1 COL2A1 COL6A3 CPSF3 CTSV CYGB DDI2 DMKN DPT DSC1 DSC2 DUSP14 DYNLT1 ECM1 EDIL3 EEF1B2 EIF3H EIF4A3 ELANE ELAVL2 EMILIN2 FABP5 FAM171A2 FAM50A FAS FHL1 FXR1 GAPDH GDPD3 GGACT GNG12 GOSR2 GPM6B GRSF1 HAPLN3 HAS2 HBE1 HIKESHI HRAS HSP90B1 IGFBP2 ITGA5 KLK10 KLK7 KRT17 KRTAP13-1 LAMTOR1 LDHAL6B LGALSL LTA4H LY6G6C MAL2 MAPRE3 MBTPS1 MFAP5 MGAT1 MME MT1H MVB12A NCK1 NENF NEU2 NGFR NMT1 NPTN NRDC NTM NTNG1 NUBP1 NUDT21 OBSCN OXR1 PARP4 PDIA4 PERP PIP PLAUR PLEC POSTN PPP3R1 PRUNE1 PSAP PTMS PYCARD RALB RNASE7 RPE RPL23A RPL27 RPL27A RPL34 RPL35 RPL35A RPL36A RPL38 RPS10 RPS11 RPS13 RPS14 RPS16 RPS19 RPS20 RPS25 RPS27L RPS3A RPS4X RPS5 RPSA RRAGA RRAS2 S100A14 S100A16 S100A2 S100A7 S100A8 S100A9 SCGB1D2 SCPEP1 SEC24A SELENOM SELENOP SELENOW SEPTIN4 SERPINA9 SERPINB12 SERPINB5 SERPINE2 SH3GL1 SLC16A1 SLC16A3 SLC2A1 SLC43A3 SLC44A1 SLC44A2 SMOC1 SNRPD2 SNRPE SPPL2A SPRR2G SSR1 ST13 STMN1 STOM STOML3 SUMO3 TCN2 TECR TGM5 TMEM106B TMEM119 TNC TNNI2 TRAP1 TRIM16 TSPAN4 TSPAN7 TTR TWF1 UBA6 UBE2D2 UBE2J1 UBL4A UCK2 VAMP2 VPS4B
Column: Table4.xlsx-HSkMC_secretory_proteins-Gene_Symbol

Paper: PMC11975866
